Paper: PMC8130821 (part 1 of 3)
Gene lists read by software from the paper's tables and supplementary files (Rummagene). Names were converted to human gene symbols, whatever the organism studied; row order is not kept.

Column: NIHMS1656683-supplement-2.xlsx-SupTb2-Supplementary_table_2_The_discovery_PWAS_of_AD_integrating_the_ROS_MAP_proteomes_with_the_Jansen_AD_GWAS
Caption: results (N=455,258)1 with 376 human brain proteomes profiled from the dorsolateral prefrontal cortex (dPFC; **Supplementary Table 1a**)
Genes (1457): AACS, AADAT, AAGAB, AAK1, AAMDC, AARS2, ABCA5, ABCB6, ABCB8, ABCB9, ABCC4, ABCC8, ABCG1, ABCG2, ABHD10, ABHD11, ABHD12, ABHD6, ACAA1, ACAA2, ACACA, ACAD8, ACADM, ACADS, ACADSB, ACAP2, ACAT2, ACE, ACO1, ACOT1, ACOT11, ACOT2, ACOT7, ACOT8, ACOX3, ACP1, ACP6, ACSF2, ACSF3, ACSS1, ACSS3, ACTN1, ACTR1B, ACY3, ACYP1, ADA, ADAP1, ADCK1, ADCY3, ADCY9, ADD1, ADD3, ADH5, ADHFE1, ADI1, ADK, ADO, ADPGK, ADPRHL1, ADSL, AFG1L, AGL, AIFM3, AK3, AK4, AK5, AKR1A1, AKR1C1, AKR1C3, AKR7A2, AKR7A3, ALAD, ALCAM, ALDH16A1, ALDH18A1, ALDH1A3, ALDH1B1, ALDH2, ALDH4A1, ALDH5A1, ALDH7A1, ALDH9A1, ALG1, ALG11, ALG8, ALKBH4, ALKBH7, ALPL, AMACR, AMPD3, AMPH, AMZ2, ANGEL1, ANKMY2, ANKRD16, ANKRD27, ANO5, ANO6, ANPEP, ANXA11, ANXA3, ANXA5, ANXA6, AOC2, AP3D1, AP5M1, APIP, APMAP, APOL2, APPL1, APPL2, APRT, ARB2A, ARHGAP12, ARHGAP21, ARHGAP25, ARHGAP32, ARHGAP44, ARHGEF10, ARHGEF25, ARHGEF37, ARK2N, ARL2BP, ARL3, ARL6IP5, ARMC10, ARMC6, ARNT2, ARSA, ARSB, ART3, AS3MT, ASAH1, ASAP2, ASL, ASPH, ASPHD1, ASRGL1, ASS1, ATE1, ATG4B, ATG7, ATIC, ATL3, ATP13A1, ATP13A2, ATP1B3, ATP23, ATP5PO, AUH, AVEN, B3GAT3, B3GLCT, B4GALNT1, BAIAP3, BBOX1, BCAN, BCAT1, BCKDHA, BCL2L13, BCS1L, BDH1, BDH2, BHMT, BID, BKGD, BLTP3A, BLTP3B, BLVRA, BLVRB, BNIP1, BOLA1, BORCS5, BORCS7, BPHL, C15orf40, C1QBP, C2CD2, C2CD2L, C2orf69, C2orf76, C3orf18, C5, CA4, CAB39L, CACNA2D2, CACNA2D3, CACNB3, CALCOCO1, CALU, CAMK2G, CAMKK1, CAMKK2, CAMLG, CAND2, CANX, CAPG, CAPN2, CARHSP1, CARM1, CARMIL1, CARS2, CASP9, CAST, CAT, CBR1, CBR3, CBR4, CCDC127, CCDC25, CCDC90B, CCDC91, CCDC92, CCDC93, CCM2, CCS, CD200, CD274, CD38, CD53, CD82, CDA, CDC16, CDC42BPA, CDC42BPB, CDH13, CDH6, CDK18, CDS2, CENPV, CEP41, CERS1, CERS4, CES1, CFHR1, CGREF1, CHCHD6, CHGB, CHI3L1, CHKB, CHL1, CHMP1A, CHMP4A, CHN1, CHORDC1, CIAPIN1, CISD1, CISD2, CISD3, CKAP4, CLGN, CLIP2, CLN5, CLYBL, CMC2, CMPK1, CNNM2, CNPY2, CNPY4, CNTN5, CNTNAP3, COA1, COA6, COA7, COG6, COG7, COL25A1, COLGALT2, COMT, COMTD1, COQ10A, COQ3, COQ5, COQ6, COQ7, COQ9, CORO1C, CORO2A, CORO7, COX11, COX15, COX20, COX7A2L, CPLX1, CPNE1, CPNE3, CPNE4, CPNE8, CPOX, CPPED1, CPS1, CPT1A, CPT2, CPVL, CRAT, CRELD2, CRK, CRPPA, CRTAC1, CRYBG3, CRYL1, CRYZ, CS, CSAD, CSDC2, CSE1L, CSPG4, CSRP2, CSTB, CTBS, CTNND1, CTPS1, CTSB, CTSD, CTSH, CTSZ, CTU2, CUL5, CWF19L1, CYB561, CYB5R3, CYBRD1, CYFIP1, CYP4F11, CYP4X1, CYP7B1, CYSTM1, CZIB, D2HGDH, DAAM1, DAGLB, DARS2, DBNL, DBR1, DBT, DCAF6, DCAKD, DCC, DCK, DCPH1, DCPS, DCUN1D2, DCXR, DDAH1, DDT, DDTL, DDX18, DDX51, DECR1, DECR2, DENND2B, DENND4C, DEPDC5, DEPTOR, DGKA, DGKG, DGKQ, DGLUCY, DGUOK, DHCR7, DHODH, DHRS1, DHRS11, DHRS4, DHRS4L2, DHRS7, DHRS7B, DHTKD1, DHX38, DIAPH1, DIP2B, DIS3L2, DISP2, DLD, DLG1, DLGAP2, DMAC2L, DNAJA4, DNAJB1, DNAJC10, DNAJC11, DNLZ, DNM1, DNM3, DOC2A, DPCD, DPP10, DPP6, DPP7, DPYSL4, DPYSL5, DTYMK, DUS2, DUSP19, DUSP23, DUSP3, EARS2, ECH1, ECHDC1, ECHS1, ECI1, ECI2, ECM1, EDC4, EEF1AKMT1, EEFSEC, EFEMP1, EFHD2, EFNA3, EFR3A, EGFR, EHD4, EIF2AK4, EIF2B3, EIF2B5, EIF4E3, ELAPOR1, ELFN1, ELP1, ELP2, EMB, EMC1, EML1, EML2, EML4, EML6, ENDOG, ENO1, ENO3, ENPP4, EOGT, EPB41L2, EPDR1, EPHB2, EPHX1, EPHX2, EPM2A, EPS8L2, ERAP1, ERICH5, ERLIN1, ERO1A, ESD, ESYT2, ETFA, ETFB, ETFDH, ETFRF1, ETHE1, ETNPPL, EVI5L, EXOC6, EXOC6B, EXOG, FAAH, FABP1, FABP3, FAH, FAHD2B, FAIM2, FAM114A2, FAM120B, FAM131B, FAM162B, FAM171A1, FAM177A1, FAM185A, FAM221A, FARP1, FARP2, FARS2, FARSB, FAS, FASTKD4, FASTKD5, FBLN7, FBP1, FCGBP, FDPS, FDX2, FDXR, FECH, FGGY, FHIP2B, FKBP15, FKBP1A, FKBP2, FLAD1, FLNC, FLOT2, FN3K, FN3KRP, FNBP1, FOLH1, FOXRED1, FPGT, FSCN1, FSD1, FSD1L, FUCA1, FUCA2, FUT8, FXN, GAA, GABRB2, GAK, GALC, GALM, GALT, GAMT, GAN, GANAB, GART, GATD1, GATD3, GBA2, GC, GCA, GCAT, GCDH, GCLM, GCSH, GDE1, GDI2, GDPD1, GDPGP1, GFER, GFM1, GFM2, GFRA1, GFUS, GGA3, GGCT, GGH, GGPS1, GIMAP4, GIMAP8, GIPC1, GLB1, GLO1, GLRX, GLRX3, GLRX5, GMFB, GMPPB, GMPR, GMPS, GNA12, GNA13, GNAQ, GNB1L, GNG8, GNPDA1, GNPTG, GOLGA3, GOPC, GOSR2, GOT2, GPC5, GPD1L, GPNMB, GPR180, GPR37L1, GPRIN3, GPSM1, GPT, GPX1, GPX4, GRHPR, GRID1, GRK5, GRWD1, GSDME, GSKIP, GSS, GSTM1, GSTM2, GSTM3, GSTM4, GSTM5, GSTO1, GSTP1, GSTT1, GSTT2, GSTT2B, GSTZ1, GTF3C3, GTPBP10, GUCY1A1, GUF1, GUK1, GYPC, H1-0, H6PD, HAAO, HACL1, HADH, HAGH, HARS2, HBG2, HBS1L, HDDC2, HDGF, HDHD2, HDHD3, HDHD5, HEBP1, HEMK2, HEXB, HEXD, HGH1, HHATL, HIBADH, HIBCH, HINT1, HINT2, HINT3, HIP1R, HLCS, HMBS, HMGCL, HMGCLL1, HNMT, HSD17B11, HSD17B12, HSD17B4, HSDL2, HTATIP2, HTR1A, HTT, HYI, IAH1, IBA57, ICA1L, IDH1, IDH2, IDH3A, IDUA, IFI16, IFIT2, IFIT5, IFT122, IFT27, IGFBP2, IGLON5, IMMT, IMPA1, IMPACT, INPP1, INPP4A, INPP5E, IQCB1, IQGAP1, IRAG1, IRAG2, ISLR, ISLR2, ISOC1, IST1, ITGA1, ITGA6, ITGAM, ITPA, ITPR1, IVD, JAM2, JMJD7, KATNAL1, KCNJ9, KCTD10, KCTD21, KCTD5, KGD4, KHK, KIAA0930, KIAA1217, KIAA1549, KIF21B, KIFBP, KRR1, KYAT1, KYAT3, L2HGDH, L3HYPDH, LACTB, LACTB2, LANCL1, LARS1, LARS2, LCLAT1, LCMT1, LDAH, LETMD1, LGALS3, LGALS8, LHFPL2, LHPP, LIAS, LIG3, LIME1, LIMK1, LIN7A, LIPT2, LLGL1, LMAN1, LMAN2, LMBRD1, LMCD1, LMO7, LMOD1, LMTK1, LNPEP, LNPK, LONP1, LPCAT2, LRP1B, LRP4, LRPAP1, LRPPRC, LRRC20, LRRC40, LRRC57, LRRC8A, LRRC8B, LRRFIP1, LRRK2, LSP1, LSS, LTA4H, LUZP1, LXN, LY6H, LYPLAL1, LYRM2, LYRM4, LYRM9, LYSMD2, LZTFL1, MACF1, MADD, MAN2B2, MAN2C1, MANF, MAP1S, MAP4K5, MAP6, MBLAC1, MBLAC2, MBOAT7, MCAT, MCCC1, MCEE, MCTP1, MDP1, ME1, ME2, ME3, MEAK7, MECR, MELTF, MESD, METTL26, MFF, MGARP, MGMT, MGST1, MICAL1, MICAL3, MIF, MIMS2, MIPEP, MISO1, MIX23, MKRN1, MKRN2, MLEC, MLF1, MLYCD, MMAA, MMAB, MMS19, MMUT, MOCS2, MOCS3, MOXD1, MPI, MPZ, MRAS, MRE11, MRGPRF, MRI1, MRM3, MRPL1, MRPL10, MRPL39, MRPL45, MRPL9, MRPS27, MRS2, MTAP, MTERF4, MTHFD1, MTHFD1L, MTHFR, MTHFS, MTIF2, MTIF3, MTNAP1, MTPAP, MTRF1L, MTRR, MVD, MX1, MXRA7, MYCBP, MYH14, MYO6, MYOM2, MYORG, NAAA, NADK2, NAE1, NAGK, NANS, NAP1L4, NAPA, NAPB, NAPRT, NARS2, NASP, NAXD, NAXE, NCOA7, NDUFA6, NDUFAF1, NDUFAF2, NDUFAF5, NDUFAF8, NDUFB9, NDUFS1, NDUFS6, NECAB2, NEK1, NEK4, NENF, NFU1, NFXL1, NHERF2, NHLRC2, NID2, NIF3L1, NIPSNAP2, NIPSNAP3A, NIPSNAP3B, NIT1, NIT2, NKIRAS1, NLRX1, NME1, NME1-NME2, NME7, NMNAT2, NMNAT3, NMRAL1, NOPCHAP1, NOS1, NOSTRIN, NPLOC4, NPM2, NQO1, NQO2, NRBF2, NRIP2, NRP1, NSF, NT5C, NT5C1A, NT5C2, NT5C3A, NT5C3B, NT5DC3, NT5E, NTM, NTPCR, NUAK1, NUB1, NUBPL, NUCB2, NUDCD1, NUDCD2, NUDCD3, NUDT14, NUDT16, NUDT18, NUDT19, NUDT2, NUDT6, NUDT8, NUP210, ODR4, OLA1, OLFM2, OPALIN, ORAI2, ORC4, OSBP2, OSBPL11, OSBPL8, OSCP1, OSTM1, OXLD1, OXNAD1, OXSR1, P2RX7, PAAF1, PACS1, PACSIN2, PACSIN3, PAFAH1B2, PAG1, PAK4, PALD1, PALM2AKAP2, PANK2, PANK4, PANX1, PARL, PARS2, PAWR, PBLD, PCDH9, PCK2, PCMT1, PCP4L1, PCYOX1, PCYOX1L, PCYT1A, PDE1A, PDE1B, PDE2A, PDE4C, PDF, PDIA3, PDIA4, PDK1, PDK2, PDLIM2, PDLIM4, PDLIM5, PDPR, PDXDC1, PDZD2, PENK, PEPD, PEX6, PEX7, PFAS, PFKFB3, PFKL, PFKM, PGAM2, PGAM5, PGD, PGM1, PGM2, PGM3, PGP, PGS1, PHGDH, PHYHD1, PI16, PICK1, PIK3CD, PIK3R4, PIP4K2A, PIP5KL1, PISD, PITPNC1, PITRM1, PLA2G4C, PLCB3, PLCD1, PLCD3, PLCG1, PLCL1, PLD1, PLD2, PLEKHA1, PLEKHA2, PLEKHA6, PLEKHO2, PLGRKT, PLIN3, PLIN4, PLSCR1, PLSCR4, PLXNA2, PLXND1, PML, PMM2, PMPCB, PNKD, PNMA8B, PNP, PNPLA7, PNPO, POGLUT1, POLDIP2, POMGNT2, PON1, PON2, PON3, POR, PPA1, PPA2, PPAT, PPCDC, PPID, PPIH, PPIL1, PPIL3, PPM1F, PPOX, PPP1R14C, PPP2R5B, PPP2R5C, PPP3CC, PPP5C, PPTC7, PRDX1, PREP, PREX1, PRICKLE1, PRKCA, PRKCB, PRKCD, PRKG1, PRKN, PRODH, PRPF38B, PRR7, PRTFDC1, PSAT1, PSEN1, PSMA8, PSMB3, PSMB4, PSMD5, PSMD9, PSMF1, PTER, PTGFRN, PTGR1, PTGR2, PTGR3, PTPA, PTPMT1, PTPN11, PTPN18, PVR, PYCR3, PYGB, PYGM, PYROXD1, QNG1, QPCT, QPRT, QRSL1, QTMAN, QTRT2, RAB23, RAB24, RAB27B, RAB29, RAB37, RAB3B, RAB3C, RAB3D, RAB5C, RABEP1, RABEPK, RAD23B, RALGPS1, RANBP6, RAPGEF3, RASA1, RASA2, RASA4B, RASAL1, RASGRF1, RASGRP1, RBBP9, RBP1, RCHY1, RCN1, RCSD1, RDH11, RDH13, RECQL, REEP6, RELCH, REPS1, RETREG2, RETSAT, REXO2, RFK, RFT1, RGS6, RHOT2, RHPN2, RIC8A, RIDA, RIGI, RIMOC1, RIMS3, RINT1, RIOX2, RIPK2, RLBP1, RMDN1, RMDN3, RMND1, RNF141, RNH1, RNPEP, RPA1, RPA2, RPAP1, RPE, RPL13, RRM1, RRM2B, RSU1, RTF2, RUFY1, RUVBL1, RWDD1, S100A1, S100A13, S100B, SAMD4A, SAMHD1, SAMM50, SARDH, SARM1, SAT2, SCCPDH, SCFD1, SCLY, SCO2, SCRG1, SCRN1, SCRN2, SCRN3, SDF4, SDHA, SDHAF4, SDR39U1, SDSL, SEC14L2, SEC23A, SEC23B, SEC23IP, SEC24C, SELENBP1, SEMA4D, SENP8, SERAC1, SERGEF, SERPINB1, SERPINB9, SERPINF1, SESTD1, SFXN3, SFXN4, SFXN5, SGTB, SH3BGRL3, SH3GL1, SH3GL2, SH3PXD2B, SHC4, SHD, SHMT1, SHPK, SIDT1, SIRAL1, SIRPA, SIRT3, SIRT5, SLC10A4, SLC14A1, SLC15A2, SLC16A1, SLC16A7, SLC17A6, SLC1A4, SLC20A2, SLC22A23, SLC24A4, SLC25A11, SLC25A12, SLC25A13, SLC25A15, SLC25A19, SLC25A22, SLC25A24, SLC25A29, SLC25A32, SLC2A11, SLC2A5, SLC2A8, SLC30A9, SLC33A1, SLC39A12, SLC39A14, SLC41A3, SLC44A2, SLC5A6, SLC6A17, SLC6A7, SLC7A6OS, SLC7A8, SLK, SMIM12, SNAP47, SNCG, SND1, SNPH, SNUPN, SNX1, SNX15, SNX16, SNX19, SNX32, SNX5, SOD2, SOD3, SORBS3, SORD, SPAG7, SPATA20, SPR, SPRED1, SPRYD4, SQOR, SRPRA, SRR, SRSF2, SRSF9, SRXN1, SSBP1, SSTR2, STAC2, STAM2, STARD5, STAT6, STAU1, STEAP2, STK39, STMN4, STOM, STON2, STRN, STX17, STX1A, STX4, STX6, STXBP5L, STXBP6, SUCLG1, SUCLG2, SUGP1, SULT1A1, SULT1A2, SUMF2, SURF1, SUSD2, SUSD5, SV2C, SVIP, SWAP70, SYN3, SYNE1, SYNJ2, SYNM, SYTL2, TAGLN3, TAMM41, TANGO2, TAOK3, TAPT1, TARS3, TATDN1, TATDN3, TBC1D1, TBC1D13, TBC1D17, TBC1D4, TBC1D9B, TBCA, TBCB, TBCC, TBCD, TBCE, TDRD7, TDRKH, TECPR1, TECPR2, TESC, TEX264, TFAM, TFB1M, TFG, TGFBRAP1, TGOLN2, THBS4, THEM4, THEMIS, THG1L, THNSL2, THOP1, THRAP3, THSD7A, THTPA, THUMPD1, THUMPD3, TIGAR, TIMCC, TIMM21, TIMM44, TIMM9, TIMMDC1, TIPRL, TJAP1, TK2, TKT, TM7SF2, TMA16, TMCC2, TMED5, TMED8, TMEM106B, TMEM119, TMEM120A, TMEM143, TMEM160, TMEM163, TMEM175, TMEM177, TMEM223, TMEM231, TMEM245, TMEM25, TMEM33, TMEM43, TMEM51, TMEM70, TMTC4, TNFAIP2, TOM1L2, TOP3B, TP53I3, TPBG, TPD52, TPD52L1, TPMT, TPP1, TPP2, TPPP3, TPRG1L, TRAF3, TRAP1, TRAPPC5, TREX1, TRIM25, TRIM4, TRIM47, TRIM65, TRMT11, TRMT61B, TRNT1, TRPM2, TRPT1, TRPV2, TSFM, TSLIG3C, TSPAN15, TSPAN2, TST, TSTD1, TTC19, TTC38, TTC5, TTLL12, TTYH3, TUBA4A, TUBA8, TXN, TXNDC17, TXNDC5, TXNL4A, TXNRD1, TXNRD2, TYK2, TYW5, UAP1L1, UBA2, UBE3B, UBQLN4, UCHL3, UFL1, ULK3, UMPS, UNC13C, UNC45A, UPF3A, UQCC6, UQCR10, UROS, USP47, USP8, VAPB, VASN, VAT1L, VAV3, VIPAS39, VPS13A, VPS13C, VPS35L, VPS36, VPS4A, VSTM2A, VSTM2B, VWA5A, VWA8, WARS1, WARS2, WASHC2C, WBP2, WDFY1, WDR41, WDSUB1, WIPF1, WIPF3, WIPI1, WIPI2, WWOX, XRCC1, YARS2, YEATS4, YES1, YOD1, ZC2HC1A, ZC3HAV1, ZDHHC20, ZMPSTE24

Column: NIHMS1656683-supplement-2.xlsx-SupTb4-Supplementary_table_4_The_confirmatory_PWAS_of_AD_integrating_the_Banner_proteomes_with_the_Jansen_AD_GWAS
Caption: results (N=455,258)1 with 376 human brain proteomes profiled from the dorsolateral prefrontal cortex (dPFC; **Supplementary Table 1a**)
Genes (1118): AACS, AAK1, AAMDC, AARS1, AARS2, ABCA5, ABCB8, ABCC1, ABCC4, ABCG2, ABHD10, ABHD11, ABL1, ACADM, ACADS, ACADVL, ACAP2, ACAT2, ACBD7, ACE, ACO1, ACOT1, ACOT11, ACOT4, ACOX1, ACOX3, ACP1, ACSF2, ACSF3, ACSS1, ACTN2, ACTR1B, ACYP1, ADA, ADAM10, ADCK1, ADCY3, ADD1, ADH5, ADHFE1, ADIRF, ADO, ADPGK, ADPRHL1, ADRA1A, ADSL, ADSS2, AGA, AGL, AGTPBP1, AIG1, AK3, AK4, AK5, AKAP12, AKAP8, AKR1A1, AKR7A3, AKT3, ALAD, ALCAM, ALDH16A1, ALDH18A1, ALDH1B1, ALDH2, ALDH5A1, ALDH6A1, ALDH7A1, ALDH9A1, ALG11, ALG2, ALKBH5, ALOX5, ALS2, AMACR, AMPD3, AMZ2, ANK1, ANKMY2, ANKRD16, ANKRD27, ANO6, ANXA11, ANXA4, ANXA5, AP1B1, AP2A2, AP3D1, APIP, APLNR, APMAP, APOL2, APPL1, APRT, ARF4, ARHGAP25, ARHGEF25, ARL3, ARL6IP5, ARMC10, ARNT2, ARPC1B, ARSA, ARSB, ART3, AS3MT, ASAH1, ASAP2, ASL, ASPHD1, ASRGL1, ASS1, ATE1, ATG4B, ATG7, ATIC, ATL3, ATP1B3, ATP5PO, ATP8A1, ATPAF2, ATXN3, AUH, B3GAT3, B3GLCT, BAIAP3, BANF1, BBOX1, BBS9, BCAN, BCAT1, BCAT2, BCL2L13, BCS1L, BDH2, BET1L, BHMT, BICD2, BID, BKGD, BLTP1, BLVRA, BLVRB, BMERB1, BMPR2, BNIP1, BOLA1, BPHL, C15orf40, C1orf52, C2CD2L, C2orf69, C2orf72, C2orf76, C3orf18, CA4, CAB39L, CACNA2D2, CALU, CAMKK2, CAMLG, CAND2, CANX, CAP2, CAPG, CARHSP1, CARM1, CARS1, CARS2, CARTPT, CAST, CAT, CAVIN1, CBR3, CBS, CCDC127, CCDC25, CCDC8, CCDC88A, CCDC91, CCDC92, CCP110, CCRL2, CCS, CCZ1B, CD109, CD200, CD38, CD82, CDC37L1, CDC42BPA, CDH13, CDH7, CEBPZOS, CEP41, CERS1, CES1, CFDP1, CHCHD2, CHCHD6, CHL1, CHMP4A, CHMP7, CISD2, CLCC1, CLGN, CLIP2, CLPTM1L, CLYBL, CNDP2, CNNM2, CNOT4, CNPY2, CNTN2, COA6, COA7, COL14A1, COL23A1, COMMD7, COMT, COMTD1, COQ10A, COQ3, COQ5, COQ7, COQ9, CORO1C, COX11, COX20, COX7A1, CPM, CPNE1, CPNE3, CPNE4, CPOX, CPPED1, CPT2, CPVL, CRABP1, CRAT, CRK, CRLF3, CROCC, CRPPA, CRTAC1, CRYL1, CRYZ, CSDC2, CSE1L, CSRP2, CTNNAL1, CTNND1, CTPS1, CTSB, CTSH, CTSZ, CUL9, CWC22, CWC27, CYB5R3, CYBC1, CYBRD1, CYP4F11, CYP4X1, CYSTM1, CZIB, D2HGDH, DAGLB, DARS2, DBNL, DBT, DCAF6, DCAKD, DCPH1, DCPS, DCUN1D2, DDHD1, DDT, DECR2, DEPTOR, DGKB, DGKE, DGKQ, DGLUCY, DGUOK, DHODH, DHRS1, DHRS11, DHRS4, DHRS7, DHRS7B, DHTKD1, DHX36, DIABLO, DIAPH1, DIP2A, DIP2B, DIS3L2, DLD, DLG1, DLGAP2, DMAC2, DMAC2L, DNAH9, DNAJA4, DNAJB1, DNAJB4, DNAJC13, DNM1, DNM1L, DNPH1, DOC2A, DOCK9, DPAGT1, DPCD, DPP3, DPP7, DPYSL4, DPYSL5, DSTYK, DTYMK, DUSP23, EARS2, ECH1, ECHS1, ECI1, ECI2, EEF1AKMT1, EEFSEC, EEPD1, EFEMP1, EFHD2, EFNB2, EHD2, EHD4, EIF2AK4, EIF5B, ELAPOR1, ELP2, ELP3, EMB, EMC1, EMC2, EMILIN2, EML1, ENDOG, ENPEP, ENPP4, ENTPD3, EPB41, EPB41L2, EPG5, EPHX1, EPHX2, EPHX4, EPM2A, EPS8L2, ERAP1, ERICH3, ERICH5, ERLIN1, ESYT1, ESYT2, ETFA, ETFB, ETHE1, EXOC6B, EXOG, FAAH, FAH, FAHD2B, FAM114A2, FAM120B, FAM131B, FAM171A1, FAM185A, FAM221A, FAM91A1, FARP2, FARS2, FARSB, FAS, FASTKD4, FASTKD5, FBLN7, FBP1, FBXO3, FBXO6, FCGBP, FDPS, FDX2, FDXR, FECH, FGGY, FLOT2, FMNL1, FN3KRP, FNBP1, FOLH1, FPGT, FSD1, FTSJ3, G6PC3, GAA, GAK, GALC, GALK2, GALM, GANAB, GART, GBA2, GCAT, GCDH, GDA, GDAP1, GDI2, GDPD1, GDPGP1, GFAP, GFM1, GFM2, GFUS, GGCT, GIMAP4, GLB1, GLG1, GLO1, GLRX, GLRX5, GLUD1, GMPPB, GMPR, GMPR2, GNB1L, GNB4, GNG8, GNPDA1, GOLGA3, GOPC, GOT2, GPC5, GPD1L, GPN2, GPNMB, GPRIN3, GPSM1, GPT, GPX1, GPX4, GRIA4, GRID1, GRIN2B, GRWD1, GSDMD, GSDME, GSTM1, GSTM2, GSTM3, GSTM5, GSTO1, GSTP1, GSTT1, GSTT2B, GSTZ1, GTF2F1, GTF3C1, GTPBP10, GUF1, H6PD, HAAO, HABP4, HACL1, HADH, HAGH, HARS1, HBS1L, HDDC2, HDHD2, HDHD3, HEBP1, HECTD4, HEMK2, HEPACAM, HEXA, HHATL, HIBADH, HIBCH, HID1, HIKESHI, HINT1, HINT3, HIP1R, HMGCL, HNMT, HNRNPK, HSD17B12, HSD17B4, HSDL2, HTATIP2, HYI, HYPK, IAH1, IBA57, ICA1L, IDH1, IDH3A, IDNK, IFI30, IFIT1, IFIT2, IFIT3, IFIT5, IGFBP7, IL16, IMMT, IMPA1, INPP4A, INPP5E, IPCEF1, IPO7, IQGAP1, IQSEC1, IRAG1, ISCU, ISLR, ISOC1, ISOC2, IST1, ITGA6, ITPA, IVD, JAM2, JMJD7, KATNAL1, KCNJ10, KCTD21, KDELR1, KHDRBS2, KHK, KIAA1549, KIF21B, KIF5C, KYAT3, L2HGDH, L3HYPDH, LACTB, LACTB2, LAMC1, LARS1, LARS2, LASP1, LCLAT1, LDAH, LDB3, LGALS3, LGMN, LHPP, LIAS, LIME1, LMAN1, LMO7, LMOD1, LNPEP, LNPK, LONP1, LPCAT1, LPCAT2, LRP4, LRPAP1, LRRC40, LRRFIP1, LSM6, LSP1, LSS, LXN, LYPLAL1, LYRM2, LYRM4, LYRM9, LYZ, MACROD2, MADD, MAN2B2, MAN2C1, MANF, MAP1LC3A, MAP1S, MAP2K2, MAP2K5, MAP6, MAPK8IP3, MCCC1, MCEE, MCUR1, ME1, ME3, MEAK7, MECR, MERTK, MESD, MFAP1, MFF, MFSD11, MFSD6, MGARP, MGMT, MGST1, MGST3, MICAL1, MICAL3, MIF, MIMS2, MIPEP, MISO1, MIX23, MKRN1, MKRN2, MLC1, MLF1, MLYCD, MMAA, MMAB, MMUT, MOCS1, MOCS2, MOXD1, MPI, MPP3, MRE11, MRGPRF, MRI1, MRPL1, MRPL9, MRPS27, MRS2, MSTO1, MT1E, MT1G, MTAP, MTERF4, MTFMT, MTFP1, MTHFD1, MTHFR, MTPAP, MTRF1L, MTRR, MTSS2, MVD, MVK, MX1, MXRA7, MYO1B, MYO6, MYOF, NAAA, NACC1, NADK2, NAGA, NAGK, NANS, NAPRT, NARS2, NAV1, NAXD, NAXE, NCAN, NCK1, NCOA7, NDUFAF1, NDUFAF2, NECAB2, NEU3, NFU1, NFXL1, NGEF, NHLRC2, NIBAN2, NIF3L1, NIPSNAP1, NIPSNAP2, NIPSNAP3A, NIT1, NIT2, NKAIN3, NLRX1, NME1, NME2, NME7, NMNAT3, NMRAL1, NMRK1, NOPCHAP1, NPM2, NQO1, NQO2, NT5C1A, NT5C2, NT5C3B, NT5DC3, NT5E, NTM, NTPCR, NUAK1, NUBPL, NUDCD1, NUDCD3, NUDT14, NUDT16, NUDT18, NUDT19, NUDT2, NUDT6, NUP210, NXN, ODR4, OGFOD2, OPA1, OPA3, OPLAH, ORC4, OS9, OSBPL8, OXSR1, P2RX7, PACSIN2, PACSIN3, PADI2, PAICS, PALD1, PALM, PALM2AKAP2, PANK2, PANK4, PANX1, PARL, PBLD, PBXIP1, PCBD1, PCK2, PCM1, PCMT1, PDCD6IP, PDE4C, PDF, PDIA4, PDK1, PDLIM2, PDLIM4, PDLIM5, PDXDC1, PDXK, PEF1, PEPD, PEX6, PFAS, PFKM, PFKP, PGD, PGM1, PGM2, PGM2L1, PGM3, PGP, PGS1, PHACTR4, PHYHD1, PHYKPL, PI16, PIK3CD, PIP4K2A, PIP5KL1, PISD, PITPNM1, PITRM1, PLA2G4C, PLCB3, PLCG1, PLCXD3, PLD2, PLEKHA1, PLEKHA2, PLEKHB1, PLGRKT, PLIN4, PLPP3, PLS1, PLSCR4, PLXND1, PMM2, PNMA8B, PNP, PNPLA7, PNPO, POGLUT1, POMGNT2, PON1, PON2, POR, PPA2, PPAT, PPFIA1, PPFIA3, PPID, PPIG, PPIL3, PPM1F, PPOX, PPP1R14C, PPP1R7, PPP2R5B, PPP2R5C, PPP3CC, PREP, PREX1, PRKCA, PRKCB, PRKCD, PRKCI, PRKG1, PRUNE1, PSEN1, PSMB4, PSMD5, PSMD9, PSMF1, PSPH, PTGDR2, PTGES2, PTGR1, PTGR2, PTGR3, PTPA, PUSL1, PXK, PYCR3, PYGB, PYGM, QNG1, QPRT, QRSL1, RAB23, RAB27B, RAB31, RAB3B, RAB4A, RAB4B, RAB5A, RAB5C, RABEP1, RAD23B, RAE1, RASA2, RASA3, RBP1, RCHY1, RCN1, RDH11, RDH13, RECQL, REEP6, REPS1, RETREG2, RETSAT, RGS7BP, RHOT2, RIC8A, RIDA, RIMOC1, RINT1, RIPK2, RIPOR1, RLBP1, RMDN1, RMDN3, RMND1, RNF141, RNF213, RNH1, RNPEP, ROBO2, RPAP1, RPE, RRAGA, RRAGD, RRM2B, RSU1, RTCA, RTF2, S100A1, S100A13, S100A4, S100B, SAA2-SAA4, SAP30BP, SARDH, SARM1, SART3, SAT2, SCARF1, SCCPDH, SCLY, SCO2, SCPEP1, SCRG1, SCRN1, SCRN2, SCRN3, SDHAF4, SDR39U1, SEC23IP, SEMA4D, SENP8, SERAC1, SERGEF, SERPINB9, SESTD1, SFXN3, SFXN4, SFXN5, SH3PXD2B, SHISA7, SHMT1, SHPK, SIRAL1, SIRPA, SIRT3, SIRT5, SLC14A1, SLC15A2, SLC16A7, SLC17A5, SLC17A6, SLC1A4, SLC20A2, SLC22A5, SLC25A10, SLC25A12, SLC25A15, SLC25A24, SLC25A26, SLC25A27, SLC25A32, SLC25A40, SLC27A1, SLC27A2, SLC2A11, SLC2A5, SLC30A9, SLC33A1, SLC39A11, SLC41A3, SLC5A6, SLC66A2, SLC67A1, SLC7A5, SLC7A8, SLK, SMIM8, SNAP47, SNAP91, SNCG, SNX15, SNX19, SNX30, SNX32, SNX6, SOAT1, SORD, SPAG7, SPARCL1, SPATA20, SPRYD4, SQOR, SRPRB, SRR, SSTR2, STAM2, STAMBPL1, STARD5, STAT6, STING1, STOM, STX16, STX17, STX2, STX6, STX8, STXBP6, SUCLG2, SUGP2, SUGT1, SULT1A1, SURF1, SUSD5, SV2C, SVIP, SWAP70, SYN3, SYNJ1, SYNM, SYNRG, SYT1, TAMM41, TANGO2, TAOK3, TAPT1, TARS3, TBC1D1, TBC1D13, TBC1D15, TBC1D4, TBC1D9B, TBCD, TBCE, TCP11L1, TECPR2, TERF2IP, TESC, TEX264, TFAM, TFG, TGFB1I1, TGM2, TGOLN2, THAP4, THBS4, THEM4, THEM6, THEMIS, THG1L, THNSL2, THTPA, THUMPD3, TIMM44, TIPRL, TMA16, TMCC2, TMED5, TMED8, TMEM106B, TMEM109, TMEM132E, TMEM245, TMEM43, TMEM51, TMEM65, TNC, TOM1L2, TOR1AIP1, TP53I3, TPBG, TPD52L1, TPM3, TPMT, TPRG1L, TRAF3, TRAP1, TREX1, TRIM21, TRIM25, TRIM47, TRMT61B, TRMU, TRNT1, TRPM3, TRPV2, TSFM, TSPAN14, TSPAN4, TSPAN9, TSTD1, TTC19, TTC38, TTC39B, TUBA8, TWF2, TXN, TXNL4A, TYK2, TYMP, UAP1L1, UBE2L6, UBXN2B, UCHL3, ULK3, UMPS, UQCC6, UQCR10, VAC14, VAMP1, VAPB, VIPAS39, VKORC1, VPS13C, VPS36, VPS37C, VPS4A, VWA5A, VWA5B2, VWA8, WARS1, WARS2, WDFY1, WDR47, WDR6, WDSUB1, WIPF3, WIPI1, WIPI2, WWOX, XAB2, XPNPEP3, YARS2, YOD1, ZC2HC1A, ZFYVE19, ZMPSTE24

Column: NIHMS1656683-supplement-2.xlsx-SupTb5-Supplementary_table_5_Colocalization_analysis_for_the_13_significant_genes_from_the_discovery_AD_PWAS_using_COLOC; NIHMS1656683-supplement-2.xlsx-SupTb6-Supplementary_table_6_Summary_data-level_Mendelian_randomization_SMR_analysis_for_the_13_significant_genes_from_the_discovery_AD_PWAS
Caption: results (N=455,258)1 with 376 human brain proteomes profiled from the dorsolateral prefrontal cortex (dPFC; **Supplementary Table 1a**)
Genes (13): ACE, CARHSP1, CTSH, DOC2A, EPHX2, ICA1L, LACTB, PLEKHA1, PVR, RTF2, SNX32, STX4, STX6
